Paper: PMC3950716
Gene lists read by software from the paper's tables and supplementary files (Rummagene). Names were converted to human gene symbols, whatever the organism studied; row order is not kept.

Column: supp_gkt1338_nar-03198-2013-File003.xls-K562_miso_summary_hostgene_supp-host_genes
Caption: Supplementary Data
Genes (2026): MYNN ATAD5 GMIP EIF4G3 UBXN6 AP1G2 RBM5 FEZ2 MS4A4A ZGRF1 TMEM59 PGS1 NKTR ASB1 MAP4 SLC25A17 FAM13A PPHLN1 MTDH MYB MAPT PRMT3 CARD19 MGA XPNPEP1 CEP85 PLSCR1 QDPR SPRYD3 MEGF8 NUMB AP2A1 PLCB3 BCAT2 MTMR12 GSS DGCR8 GRK2 USP14 TAMM41 EIF3J CENPE PTTG1IP PRRC2B ALAS2 NRF1 OTUD5 SENP5 NBEAL2 G3BP2 SHMT2 NEDD4 PCSK6 HADHB UTRN PLEKHA4 METAP1D IL18RAP ZYG11A COL15A1 INO80E VASP ATE1 BAG6 SLC23A2 JARID2 TAPT1 NDEL1 TPP2 MRPL22 PPA2 ACBD6 MECR PIH1D1 TMEM268 NPLOC4 PHF3 METTL16 POM121C IPO8 PIEZO1 VRK3 SENP2 NUP42 MLF2 DCBLD1 CCDC88A CDAN1 SYF2 MASTL DDHD2 OSBPL6 SLCO4A1 PSMD1 CLASP1 ALDH16A1 PFKFB4 MIF4GD IL15RA UPF3B USP33 ANK3 TARS3 ERMAP USF2 PEX5 ZNF644 ENKD1 DGLUCY WNK1 SLC68A1 PLPBP RTN3 ZMYM5 SELENON CCAR1 GLYR1 NVL KIAA1191 AP2B1 NAA35 SREBF1 CERT1 MRC2 GK5 RYK TRMU FANCE RNF14 ZNF783 TMEM116 PRKDC UBE2Q2 HEATR5A VPS4B RINL TMEM141 CNOT10 GTF2I KXD1 MDM2 CEP170 NDUFS1 TEX261 PRPF40A CTSA EPHB6 ELOVL1 SLC25A21 P4HA1 IKBKG PGM2 MAGOHB TMA16 SYNRG HYCC1 FERMT3 SCMH1 CAST FAM177A1 SFT2D2 RC3H2 SCRIB APOL1 ZNF621 UNC5B CD58 HAUS4 MFSD12 ATG16L1 MRPS15 FOXK2 RNF8 EPB41L2 ENOSF1 SEC16A RHEBL1 HROB MTA1 PARL ALG13 PI4KA RGS14 CDC27 EHMT1 NIPBL SUN2 FAM13B CYC1 PLOD1 CCNE1 CEP57 PIKFYVE UBE4A ASIC4 ABCF1 FLVCR1 TEP1 GOT1 WSB1 MYDGF BIRC6 PPARGC1B BCR MMS19 KIAA0586 ARHGEF11 FRRS1 PEX16 USP54 STARD4 PDHA1 MUTYH MRPL48 GEN1 ADTRP ERCC2 RPA2 PAN2 DNM1 PAXBP1 PRPSAP2 UBE4B ARPC1A INPPL1 PUS1 CAD DOCK11 OFD1 ARFIP1 NOP58 SAFB2 CSAD XRN1 TCF12 EZH2 TAF1D PUM2 VWCE RPTOR NOS3 MGRN1 TEPSIN ADAMTS14 NLK SMARCC2 PCM1 MST1R MCRS1 POLG TBL1X PRDX3 SPINDOC APEH SSR4 DHX36 TOR3A SAP130 WAC DNAJC1 NMI NAA25 MIEF1 RPS6KA4 PRRC2C BRAT1 ATXN2L NBAS SLMAP NFIC RUBCN FBRSL1 NAXE NADSYN1 GLMN EZR ATRIP ELP6 STRADA NSUN2 FRMD8 ANGPT1 INTS1 ZNF142 TMEM144 POLA1 BUB3 RARS2 FLII ASL TAF2 ANKRD52 CLTC PDE4DIP NUP93 CTNNA1 ARPP19 ADAM10 TMEM201 PTPRA PDPR PBRM1 CD63 SSB CHORDC1 CA5B TTC7B PRKCB TMEM39B SPAST ARHGEF7 ACOT9 USP5 ULK3 FKBP8 PIGB PRKX TIRAP DHX34 ATF2 SLC66A1 MAD2L1 DPF2 SENP6 SAFB CSNK1G2 MAP4K3 CSDE1 PAK1IP1 ADD3 MITD1 ANO10 CELF2 PI4KB FLCN LSM14A ANKIB1 LZTR1 HPF1 POLR2B BPTF ARHGEF39 EPB41 FBH1 EEF2KMT AFG3L2 SRGAP2B LONRF3 SMPD4 FANCI DYNC2I1 NAT10 ABCB9 HAT1 TET1 RPP40 ATP6V0B ARL8A PPP4R3A AMBRA1 CRAMP1 PACSIN2 NUP214 ECD GTPBP1 CUL1 BLZF1 MINDY3 DNAJB12 IQCB1 PLXNB2 RAP1GAP TES TXNL4A ADAM15 SRA1 PLK4 GULP1 SNRPC OSBP2 APBA2 BBS4 SLTM UBXN8 PDE3B SMG9 THUMPD2 TTC14 GDI2 RER1 DNTTIP1 BRPF3 ATF6B RAB28 SURF2 OMA1 USP15 ACTR2 SIDT2 XPC C2CD2L MED14 ATG7 INPP4A PIGX SHC1 SNX14 RBM23 UTP18 DGCR2 DDX21 MYO19 DMXL1 DPY19L4 ADCK1 GRIPAP1 SPEN GATD1 PCK2 SLC38A2 RAPGEF2 FLYWCH1 TMOD1 CDC42BPB TPMT DNAJC21 LRIG2 PIGS PARP12 MACF1 CLIP1 PHF14 CHMP1A KIAA0232 CAPN7 MPI RIF1 DCAF6 CCDC66 NCOR1 DUT MXD4 TAF6 SLC2A8 PDS5A IFT122 CRYZ SMC6 NAA16 CTH NUP88 TBC1D10B VWDE COP1 NUP54 SLC9A8 GRAP2 RCC1L QTGAL CIC GTF2H2 SRP72 RBM6 ZNG1A SRPK2 NEB PLBD2 ACADVL PLXNB1 VPS36 MAEA CDCA7 PDIA5 MTMR2 TRAPPC9 RCSD1 GALE RCC2 KHDRBS1 SF3B3 SMC5 CACFD1 FMR1 TOP2A MLLT10 CAPN12 TARS2 SLC12A9 LRWD1 PEX6 SIRAL2 TAB3 PABPC1L UBE3A CHD2 NUP35 FAM120A DPP8 GALM DNHD1 THOC2 UGGT2 HDLBP IKBKB STARD3NL PUF60 SP100 KPNA2 WAPL VAPB NME6 ACBD5 CLK4 FAN1 FLOT1 HEPH LIAS AXIN1 SEL1L3 RRM1 SEC24B EEIG2 OCRL PLEKHH3 QSOX2 PSTPIP2 GUF1 GMPPA FAHD2A ZFPM2 JMJD6 TTC7A SART3 CDK16 APLP2 CTSH ESYT1 SF3B1 OPA1 NMD3 TLK1 AVL9 RNF170 ZC3H7B LMAN2L ZFR CDCA8 MIDN CTSC RERE HMGXB3 IL23R CNIH1 TCP1 CHAF1A PSMC3 ZC3H7A CCDC174 ACP2 DNAJC10 ST6GALNAC1 AGRN COA8 GOLGA8A TPP1 OCEL1 PDK1 R3HDM2 ZNF410 NFAT5 TTC17 CTDP1 PDE5A PIK3CB DEK BMS1 CRELD2 ASAP3 ENO2 POLE2 PKP4 ASCC1 HDAC7 BRPF1 PKIB ARFGAP2 NRDE2 DCUN1D4 RNF10 STK25 BAG1 LRRFIP2 C2CD3 CYB5R4 AP1B1 HACL1 EMID1 ICMT PIP4K2C EPS15 CHCHD6 MDN1 TULP3 SNX25 LRRC42 PSD4 APAF1 TNRC6B DIP2A MINK1 CHMP1B ALDOC EPHX2 TP53BP1 SUMF2 POLD1 EXOC7 GMPR CANX LARP4 FYB1 GET4 CDCA2 MIDEAS M6PR PGAP2 TTC3 KRABD1 LEF1 HEATR5B ITGA2B NT5DC2 OXSR1 CDKN3 SMARCA2 UQCRC2 SLC37A4 AAMP SLC25A14 SACS SNRNP200 MMADHC DSN1 NUP210 PKD1 DMC1 TMEM181 ERCC1 CDK4 CUL5 ERMP1 AGAP1 DROSHA FBXL4 ARHGAP18 PRSS16 PASD1 BCLAF1 MACO1 PEX1 NSD2 CLK1 TNK2 MVD BUD23 TM7SF3 SMG5 OXA1L SDSL RAD17 BAZ2B SNAPC4 CASP6 CEP290 MRPL9 ANAPC7 MRPL23 BCCIP SMC2 EIF2A VARS2 DUSP22 MKS1 PDE8A SMARCC1 GFM2 DAZAP1 SECISBP2 SLC37A3 EIF3H CIZ1 ZC3H11A HDAC3 MFSD1 KLF3 RPAP3 RPS6KB2 RFC1 VPS35 BAZ1B RNF144A PAPOLA RNF19A ZSCAN25 XYLT2 RTN4 OTUD3 HMMR SDCCAG8 AURKA TRMT1 MAPK8 USP45 CEP70 HEXA CENPF PHF20L1 MRPL4 FIBP PDCD7 EFTUD2 NSD1 EAF1 MAPK3 COG5 MBOAT7 STAT6 MAPK12 ASNS KCNQ5 LAMA5 FNIP1 NUP153 HARS1 USP25 DNAH14 GAK GTF3C5 RETSAT ILRUN PARPBP DHX35 KIAA0319L AIP HSPA14 CCNT1 RAPGEF1 KLHDC3 MOCS1 DAB2 MTFR1 TMEM63B SFI1 UQCC1 PRPF18 HMGXB4 DDX50 TSEN2 CLIC2 CKAP5 LAPTM5 ARHGEF25 MVK RRN3 PTPN12 NDUFAF6 ATP9B OBSL1 UBR2 CIRBP RFWD3 RFC4 DNMT3B FN1 CTDSPL POMGNT1 SUZ12 SPATA7 CCZ1 CPNE1 CCDC112 PLK3 YME1L1 ZNF33B NBN HSPG2 NOLC1 THADA ARRDC3 PRKAB2 FKBP5 IDS CHD1 TYW3 ECPAS YBX3 KPNB1 RUVBL2 DENND5A DHDDS ABI2 TATDN2 DBR1 KANSL3 MYO18A UCHL5 KIF4A KDM4B ZMYM1 KIF2C ANXA1 LIG1 OSBPL2 CRELD1 EIF2AK3 CERS2 NUP58 PCIF1 VARS1 SPG21 PLCD1 LTA4H INF2 ZNF207 DDAH2 EDRF1 RXYLT1 SETD2 YARS1 SFXN4 PGLS TFR2 YWHAQ ZFYVE19 PRRC2A AARSD1 DCTN3 KIF23 DPH7 INPP5J EXOC4 TRPM4 THUMPD3 KLHL2 TRIM37 TRAPPC10 IDE ESCO1 SPAG9 TBCE CNNM3 NRDC NADK SLC25A30 STAG2 DNAJA1 PRMT7 SLC25A19 LSR CHMP7 NLRP1 KREMEN1 MCUR1 SLC39A13 KDM1B ZFYVE27 NAV1 PPP2R1B PTCD2 RPRD2 EXOSC2 GYG2 BPNT2 ARHGEF19 RAB11FIP1 PLOD3 RPUSD1 KMT2C BABAM1 SLC25A39 CHD1L SDHA TIMM44 GCFC2 PKNOX1 SUPT16H NDUFA10 TUBE1 MAPK9 TTC9C WDR43 DNAJC6 VPS54 PCYT2 TYW1 EDEM2 ZNF75D VAT1 TMEM260 HNRNPR KDM3A FANCD2 CLPTM1 SMAD2 AAAS SIN3A DCAF15 AKR1E2 ARID5A MFSD2B DNASE2 NUBP1 KCTD20 TEAD4 SLC6A6 PTGR2 MYO1F CROCC TFAM PIP4K2B PXMP2 B3GALNT2 CREB1 CSRP1 CORO1C LMBR1 NT5C3B TMEM50B OXCT1 TRIP13 ARHGAP1 SIRT5 TOP6BL KNL1 MRPL3 ADK RANGAP1 COQ3 DDX19A KDM6A RIPK2 MTNAP1 NDRG1 MED17 RAB11FIP5 WDFY3 CLCN2 UBE3C GNL2 MNMIP1 AHSA1 KCNN4 STRIP2 PRDM15 SCAMP3 RNPEP RBM27 INTS6L SETD3 FLNB KDM3B LDLR ANKRD12 SH2D3A USP34 UBA2 STXBP5 ABLIM3 IFRD2 POLR2J2 GRAMD1A DCAF10 MTRR MPHOSPH9 RAI14 APC RHPN1 PREB ERI2 TM9SF2 RIPK1 PRKD3 KANSL2 TUT7 TMEM120A MYL4 KDM1A MAPKAPK5 PHIP BNIP1 AZI2 HERC2 PXN DVL1 ESPL1 USP20 SPTA1 DDX6 BTBD3 HSD17B4 CLK3 CEP95 TOP3B PHF21A OPLAH COX15 PPP2R5C SEMA7A CCNDBP1 HSPBP1 GALNT1 RNF115 RLF RHOT1 MCCC1 CAPG PCMT1 ENTPD6 CYBC1 NTAQ1 AKAP11 HSPH1 PPP3CC PISD GRHL1 HECTD3 TM9SF4 IMPDH2 PITPNM2 KEAP1 CUL7 RELA NEK1 GNPTG UBE2Q1 SERAC1 TTC27 ROGDI PIGT HMG20B MIA3 MCPH1 TMEM234 LSS ZNF592 CUTC CDC123 CCT6A MBTD1 MBD1 PRPF19 KMT5B TENT2 TRAPPC6B DMD CCDC88C SOS1 BTN2A1 IARS1 TPRA1 PHTF2 INTS12 ITSN2 BAX SESN2 LATS1 CS SLBP BLTP2 NUTM2A NCS1 GTF2H3 BTBD1 ZYX AUP1 MEIOB SIPA1L1 RAD51 FUBP3 MBTPS1 DKC1 RYR1 CDK5RAP1 PTK2 ASH2L DHX38 ZDHHC3 DMTF1 ARMC8 XRRA1 SPAG5 SNW1 CDK5RAP2 CYP20A1 SPIN1 ST3GAL1 ERP44 PPP4R1 PCCB PPWD1 OXNAD1 BOP1 MICAL2 BYSL MTR TPCN1 CDK2 CLCN6 PGD MPZL3 RCC1 SOD2 HDAC1 MR1 GCN1 GPI BRD7 C1orf50 BKGD DENND4B VPS26A OGFOD3 GCLC DCTN1 SECISBP2L RINT1 INTS9 NRAS UHRF2 SLC24A1 GAB1 RBM41 XPO6 TMED5 DNM1L FNBP1 COPS5 PHKA2 POLB TESK1 NACC2 NDUFAF5 TADA3 CERS4 LRRC23 SRPRA DOT1L TNRC18 MTERF3 GTF2H1 FASTKD1 TBCD GTPBP10 ZEB2 CAMTA2 SEZ6L2 PCNT PML RNF2 SLC66A2 BUD13 DEPDC5 SENP1 PABPC4 TEX10 ABCD4 HK1 NEU1 UIMC1 TUBGCP4 USP3 PPP4R3B MELK OTUD6B N4BP2 KAT2A ALDH4A1 DENND1A SRPK1 ABCE1 OSBPL3 KATNA1 ACAA1 VRK2 CPED1 WDR62 IL13RA1 PRDX4 TTF2 DIMT1 FCGR2B SGSM2 CFAP251 LARP1B PPP6R1 LPIN2 NBR1 NUBP2 TNIP1 TNRC6A ZFAND1 RICTOR SUPT6H BBX MICAL3 ZNF518A DNAH8 NBPF9 EML2 CD55 HBS1L PIGP SIGLEC6 PTGES3 BROX PHF12 MLXIP DAP3 LTBP1 VPS52 CLN3 CLSPN POLK SMARCD1 MAP3K4 MSN ATAD3B ARFGAP3 FAHD2B NMT2 NCSTN TBC1D23 FAM53B ANP32A TMPO ACLY ARG2 BID TRIP4 RPS6KC1 WDR1 NEIL3 DHRS11 GP6 ADD2 LMLN CENPK ELAC2 RBMX MED16 TMEM218 METTL6 SLC7A8 MIIP RAB1A ZC3H18 AHI1 DCAF17 IL21R QRICH2 CTBS ZNF496 DDR1 ANKRD39 SLC2A4RG STX3 C6orf52 HUWE1 AP3M2 ACSL3 ARMC1 UCP2 IQGAP3 CARM1 SOCS7 ARID4B MADD ACSF2 RREB1 NSUN5 LTBP4 FAXDC2 PNPO PKN2 PGK1 DEAF1 TMPRSS4 PIAS1 NHSL3 XPO1 UBXN4 HSP90B1 LMNB1 GRSF1 IDH3A ASIC3 USP32 NQO1 MKI67 OBSCN NEDD4L KIF20A COPS8 WDR33 ZBTB38 TMEM214 DENND4C DDX59 UTP4 KDM4C ARHGEF6 DLG5 WASF1 PMPCB TTLL5 ENOPH1 KIAA0753 RFXANK NEMP1 YLPM1 RBBP8 INPP5F MTIF2 CDC45 TM6SF1 SARNP TBC1D31 GABPB2 MCM3 TOMM40L NDRG2 BCORL1 PPP6R3 CIT DFFB ORC5 HMGCR NFS1 PCSK7 SLC22A5 MATR3 SH3TC1 TMEM87B MRPL37 QSER1 LRP8 LBR METTL2A KIF21A TK2 FAM199X HGS NIN SPOUT1 JOSD2 ARHGAP17 TSPAN14 CFAP36 LYRM1 TBC1D14 DVL3 AKAP9 NIPA2 ACOX3 MED25 UBN1 EXOC6 ZDHHC5 ITGB3BP CAMSAP1 WRAP73 JMJD1C REV1 TNIK MTMR3 SS18 NAP1L1 CNOT6 SPRTN DHX30 FPGS NCOA4 NOB1 PCSK9 ELP5 SGSH MINDY1 ABHD5 IGF2BP2 RASA3 SMG7 GATAD2A BRME1 DCTN2 CLTCL1 BRAP SPIRE1 DDX27 PLD1 PRPF3 POLQ ZNF317 MAPKAP1 SUCO CD163L1 SMARCA4 MLLT6 CEP350 POGK ILF3 WARS2 BRD2 RIC1 CMAS CHD3 TSTD2 UBE2D2 CEP78 ACAD8 ATP6V1H CNOT9 LAS1L SLC71A1 SLK ACAD10 HMGN3 ZMYND11 AASDH GANAB SCAI GOLGA2 TPD52L1 PMM2 FANCG IMPA1 ENPP3 MAP7 ACD CNTROB ORC3 EIF3I YEATS2 STRN4 SPPL2A KANSL1 ATP13A3 CD53 ASCC2 USP8 FAM193A CXXC1 LRR1 GNB2 UBA6 ZZZ3 GAPVD1 WASHC2C ACTL6A SPATA20 ATP5F1B PPIP5K1 ARB2A CASP8 MAP2K1 PTGES2 SMYD3 SEC31B ERI3 SEMA4B TASOR OSBPL9 XRCC1 PSMD13 ANKRD27 FCSK SLC7A6 PDCD11 TCF3 DDX41 NUDT22 CPLANE2 TUBG2 SSBP2 WDR31 HPS1 GAS2L1 PHF8 PUM1 ASPH ATG4B TOP2B NDUFB5 SEH1L CCDC136 PIGG EAF2 ABI1 DLGAP5 KATNIP DEF6 ZNF197 PPIP5K2 SLC35F2 HNRNPK CNPY3 PTPRC PDXDC1 ASRGL1 MECOM MTMR14 TCF7 TRMO PAFAH1B1 PKN3 COQ6 R3HCC1L HRAS DCAF7 CIB2 COPS6 CEP295 ZNF480 MFSD8 SFXN5 IL20RB ZNF76 TMEM62 KRABD4 FBXL13 ADGRE2 STRBP TRAP1 MAST2 PJA2 FLNA CCDC18 SMC1A FOXJ3 TASOR2 PHB2 GTF2IRD2B RPAIN GOLGA4 PHF20 ARHGEF12 TRPT1 SPNS1 KIF13A RELN FASN ZNF618 MAD1L1 HJURP SLC8B1 PRKAR2B ELMOD3 ABHD18 MPP1 UBE2D1 RFC2 CDC42SE2 MTSS2 CPSF6 COPS3 FIP1L1 ANKRD13A MTRF1 RBM34 EXOC1 ADA MROH1 MBNL2 CABIN1 CCAR2 ACSS2 MAMDC4 MON1A PPP1R16B RBBP6 EHMT2 FANCA PSMF1 UBAP2 NEMF ACTR3B PHLDB1 TAX1BP1 NPM3 CPEB4 TCOF1 SLC35D4 RPS6KA1 COLGALT2 PMS1 LDB1 SCP2 OIP5 DOCK2 CRBN PIK3CD SSBP4 ACACA WASHC2A RABEPK SEC24C SH3GL1 MPND AP2M1 CCDC50 NUP155 NUTM2D CPEB1 URB2 TMTC4 GTPBP4 PRKAA1 NUP85 PSMD2 FBL CEP63 CEP192 OS9 FBXW9 LARS1 ACTR1B RBSN PIGN RANBP9 EP300 TMC6 CERS5 KIF13B MCM8 ARVCF ERMARD EIF3L PLTP EMSY DCAF8 KYAT3 HDAC6 CENPH FGFR1OP2 DALRD3 HIRA CAPRIN2 APBA3 ERLIN2 GGA2 ATIC MRNIP NFATC3 CTCFL CHEK2 DLG1 DPAGT1 IFRD1 RMC1 NUB1 VPS26C IPO9 AKIP1 ADD1 MAP4K2 STRIP1 BZW2 PPFIA1 SIK3 G6PD ZCRB1 NCAPG2 PATL1 DOCK8 RMDN1 HDAC2 TTC31 CTBP1 TONSL MAGI1 SUPT20H YTHDC2 FLOT2 VPS50 IREB2 MAP3K3 GOLIM4 MYBL2 CDC16 ZNF384 FAM120B WIZ UBQLN1 APOO IL4R CRCP STAR ATP5PB B4GALT1 ZCCHC17 DLD PIP4K2A KMT5C RUFY2 KNOP1 HNRNPH1 CMTR1 TMEM147 SP140L LPIN1 ALDH2 ARF5 MATK PPP1R12C RBM10 SURF6 PDE7A MED13 GNPDA1 ARHGAP4 CNOT2 SPG11 SRRM1 AGPAT2 TTC13 AMFR ACTN1 NUP43 TLN1 TRIM33 HYOU1 RASA4 ADGRV1 BTN2A2 DHRS7B KAT5 UBTF IFT22 MTF2 PRDX5 HSF2 SPATS2L TARBP2 BORA RWDD2B VIRMA CFH GALK2 EDEM1 KEL PAK4 BCL7C MSH2 SNX8 GSTZ1 DEUP1 ARNT HSDL2 CSMD1 ABCC10 BBOF1 ESD ARHGEF2 PGM3 MTOR PPFIA3 HM13 ARHGAP12 NPL PDLIM7 CEP20 LTBP3 RESF1 NCOA2 EHBP1 HIRIP3 RNF138 ZC3H13 UTP6 METAP1 FNDC3B DCUN1D2 MSH6 PSAP STAG1 MBNL1 SNX19 WRN SETD5 CUL9 TADA2A PLCG2 TSNARE1 RENBP DEPDC4 FBRS TTI2 HAGH TJP1 ABCC1 CLPTM1L SACM1L PCSK4 CENPU COASY KTN1 TXNDC11 EMC3 COLGALT1 ATP1B3 COMMD9 MIB2 GGA3 CHD8 TBL1XR1 SPDYC TMEM143 MED15 COQ4 PARP1 MOV10 ERAP1 GTF2IRD1 UNC50 FBXO31 SFXN1 DCP2 PSMD11 NUP98 TBC1D22B DARS2 CERCAM LGALS8 ASAH1 ATP6V1B2 RETREG3 PHKB MKNK1 DENND4A SLC25A36 GPN3 SLC35B3 GSTK1 MCM7 PPP2CA NUSAP1 KIF21B FBXO25 SLC29A3 DNMT1 FOXRED2 SKA1 ARID1A CEP72 CCT4 ADCY3 NARS2 CD2AP ITGA5 JAG2 CLDN15 CBFA2T3 EYA3 ADGRB3 NUP107 ARRB2 SMCHD1 GART B4GALNT1 NISCH CCDC57 CEP164 NPRL3 TJAP1 TNFRSF1B SSH1 EI24 DICER1 ZSWIM4 TARBP1 ANKS1A DONSON TPCN2 DNPEP CCDC28B PIF1 PIGQ COPA GPD1L EIF2AK4 CMIP ELP3 STAU2 NCKAP1 PSMA2 SLC35A3 AHCYL1 HSD17B12 TAP2 SLC39A4 EIF4G2 NIPSNAP2 WAS SURF1 CDC25C ALDH1A2 GOSR1 CD164 ABCC5 NDOR1 BRD8 ARHGEF1 SEC11A RPGRIP1L THOC3 LYPLA2 PACRGL MAGOH DIP2B NCOA6 EPN1 FMNL3 MARF1 AKR1A1 NARS1 TESMIN SARS2 HDAC10 PAN3 LIX1L PPIL3 PMM1 NCOR2 TTLL4 NFU1 ANXA11 CNST EIF2D DMXL2 UPRT ZNF638 THOC5 BANP DNAJC11 MFF ILK RHCE DAPK1 MTHFD1 DLG3 POT1 ATG5 PSMC5 AFDN TKFC MRPL2 ATP6V1E1 SYCP2L COMMD4 ATP8B2 ADCK2 ZBTB17 LUC7L PTK2B MPPE1 UBE2J2 BRIP1 ZZEF1 SEC31A ARID1B FDXR PFKM OSTF1 TIMELESS ANLN NUMA1 ATAD3A NT5C2 PIP4P1 TBC1D5 GON4L NDUFV1 USP48 G6PC3 XPO5 DOLPP1 UCHL3 SLC41A1 SLC30A6 DHX37 GRB10 METTL21A RFX2 GOLGB1 NOD1 COL6A3 RCL1 HEXB ECE1 STOML1 NUP133 C11orf58 PRPF8 MYO18B MPV17L2 SYNJ2 PABPC1 TMEM161B ECM1 COPB2 AKAP10 SKP2 NECAP2 APEX2 FGGY MLH1 CCNI DDB2 MAP4K4 TYK2 GSR ATP2A2 LRPPRC WDR5 WARS1 FAM76A GNB1L
